Source: Rummagene, which extracts columns of genes from supplementary tables. Genes are given as human symbols even where the study used another organism, and not in the table's order.

Genes (28): LARP1 SRSF4 HNRNPAB SYNCRIP SND1 SNRPA LARP7 C1QBP HNRNPU RING1 YBX1 HSPA8 VIM PABPC1 HNRNPA1 HSPA9 SPECC1L PARP1 SERBP1 HNRNPR HNRNPA2B1 BAP1 HSP90AA1 HNRNPC SNRPA1 PABPC4 CIP2A YBX3
Column: MCO2-6-e70522-s001.docx-0-Gene_Symbol

Genes (29): ACTA2 STAU1 DHX30 RPL31 RACK1 G3BP1 RPS6 PKM DDX21 CAPRIN1 RSBN1L CHLSN CKMT1A RPL26 YWHAE RPL3 RPL13 PURA DDX5 DHX9 PRRC2C CCDC86 HSD17B10 SNRPD2 MEPCE RPS10 HNRNPA3 SRSF1 SNRNP70
Column: MCO2-6-e70522-s001.docx-1-HNRNPK

Genes (28): ACIN1 H1-3 AIFM1 RRP15 G3BP2 VCP ALYREF TUBA1B EEF2 TRMT10C RPL11 DDX17 P4HB ILF3 HNRNPD H1-10 KRT16 RPS9 MRPS22 RPL4 DDX55 RBM34 MATR3 SF3B2 SFPQ SNRPB HSP90B1 RPL6
Column: MCO2-6-e70522-s001.docx-2-DDX39B

Genes (29): TFG MRPS27 C1orf35 KRI1 RBMX RPS17 NONO EIF5A RPS25 EIF4B PA2G4 SART1 SSBP1 RPL28 DNAJB11 RPS15 EEF1B2 NCBP3 CFL1 RPL12 RPL8 KRR1 PPIA XRCC6 OLA1 PDIA6 KRT14 UBC HNRNPDL
Column: MCO2-6-e70522-s001.docx-3-TUBB4B

Genes (29): DKC1 MYH9 CIRBP HNRNPUL1 RPL7A RPL21 CSDE1 RPL15 GANAB GAPDH FMR1 RPS11 RALY RPS18 UPF1 BYSL RPL9 RPS15A RPS14 RBM39 MTDH RPL17 PCBP2 PRRC2A HSP90AB1 RPS24 RPS13 NAP1L1 CBX3
Column: MCO2-6-e70522-s001.docx-4-HIST2H2BF

Genes (27): SRSF5 UPF3B FUS SNRPB2 CBX1 SUB1 FXR1 HNRNPH1 PFN1 CCT2 RPL23 SRSF9 MRTO4 RTRAF POLR1G RPL13A PHAX POP1 TRIM28 SRSF6 RSBN1 TFAM DNAJC9 KARS1 RPL24 KRT6B RPS5
Column: MCO2-6-e70522-s001.docx-5-TSR1

Genes (29): BCLAF1 MRPL12 PSPC1 RBM10 MRPL15 GNL3 H1-4 PCBP1 MYBBP1A RBM42 RPL29 EBNA1BP2 TCP1 SRSF3 CCDC124 RBBP4 SRP14 PLOD1 RPL18A MYH10 IGF2BP1 ATP5F1B CKB RRP1B KHDRBS1 FBL SURF6 DHX15 EIF4A3
Column: MCO2-6-e70522-s001.docx-6-MRPL46

Genes (29): PPAN RPP25L ACTL6A EWSR1 KRT17 PPIB HNRNPL ELAVL1 SNRPC PRPF40A SRSF10 FAU ZNF622 ALDOA MYL6 RPS16 ZNF326 GTPBP4 GPATCH4 RPL18 FKBP3 NACA ENO1 MRPS26 PYM1 RANBP1 GSTP1 U2AF2 HMGB3
Column: MCO2-6-e70522-s001.docx-7-CCT4

Genes (29): FIP1L1 USP10 KRT6A TRA2B RPL10 LTV1 RPL36 CASC3 HNRNPH3 GNL2 PRPF19 RPS8 MAPRE1 TUFM RPL34 EFTUD2 H2AX RUVBL1 PARK7 PRDX2 BRIX1 MORF4L2 DSP PDIA4 CHD3 AHCY RPL37 XRCC5 LDHB
Column: MCO2-6-e70522-s001.docx-8-MRPS23

Genes (29): BCL2L2 EIF4A1 SMNDC1 SLIRP RPS26 HSPE1 SNRPE H4C1 H1-2 EDF1 IGF2BP2 SON LUC7L2 PTBP1 RPP38 EEF1G RPL35A TMA16 RRP9 ZNF768 NME2 MRPL48 MOV10 DDX1 PRPF3 RO60 DDB1 EIF4H HNRNPA0
Column: MCO2-6-e70522-s001.docx-9-CLTA

Genes (29): RPS23 GRSF1 BTF3 BCL7A PPIF DDX47 RPL30 ERP44 RDX RUVBL2 DNAJA1 ALDH18A1 SRSF2 CLPB LYAR CALR YBX3 YWHAB ME2 MDH2 DNAJC8 SAFB ACTB TPI1 RPL36A CLTB SNRPD1 STIP1 RPL32
Column: MCO2-6-e70522-s001.docx-10-HP1BP3

Genes (29): MRPS28 PSMA7 MRPS9 MRPL44 SNRPD3 SF3B3 CBX5 MRPL50 FEN1 SRRM1 AK2 PHGDH SUPT16H PINX1 YTHDF2 TRPT1 MRPS25 PURB NOP2 UHRF1 ERH H3C1 SLC25A5 MSH2 HSPB1 CCT5 PUF60 JUP RPS20
Column: MCO2-6-e70522-s001.docx-11-ZCCHC17

Genes (29): NEMF ATF3 CSNK2A1 PSMA6 NASP FKBP4 SNRNP40 EEF1D TUBB HMGB1 RPL22 PWP1 MRPS11 RPL27A SSRP1 ACTN4 GPR161 ATP5F1A MCM3 BCL7C PRDX3 TCOF1 CCT8 SNU13 COLGALT1 YWHAG PRPF8 ETF1 DDX3X
Column: MCO2-6-e70522-s001.docx-12-RNMTL1

Genes (29): ZNF593 ABCF2 MRPL18 AHSA1 UBAP2L MRPS5 SERPINH1 CCT6A MAGOHB RPL14 TIAL1 XRN2 CHD5 MRPS17 CCT7 MRPS6 RPLP1 SRRM2 RBBP7 SRSF7 RRS1 YWHAZ PRDX1 DNMT1 SNRNP200 TRMT112 YWHAH ADAR HSPH1
Column: MCO2-6-e70522-s001.docx-13-MYL6B

Genes (29): CSN2 SF3B4 RBM14 FTSJ3 H2AC18 PSMB4 THRAP3 MRPL38 CPNE8 SRP9 CCDC137 POP4 NUSAP1 PGK1 RPL7L1 PPIL4 TRA2A C19orf53 PHF5A EIF2S3 NHP2 PTGES3 COPA PSMA5 ZCRB1 TOMM20 MRPL41 MRPS16 PSMA1
Column: MCO2-6-e70522-s001.docx-14-PSMB6

Genes (29): ATP5IF1 ANP32A MRPL28 EIF3D SAFB2 FASN PLRG1 ESF1 RBM8A SRPK1 POP7 DSG1 SRP72 MBD3 NKRF GLRX3 NOL12 RBM28 MRPL9 LLPH PPIL3 YTHDF3 H1-0 GRPEL1 CFAP20 ZNF787 SLC25A3 SNRPD2 TXN
Column: MCO2-6-e70522-s001.docx-15-ANKFY1

Genes (29): MRPS34 TIMM8B RPL22L1 NCOA5 DDX54 MRPL43 BOP1 MRPL4 PDIA3 RPP25 PRPF4 ATXN2L DCTN2 SF3A1 NAA10 TIMM8A CCT3 GLO1 PSG3 ST13 DDX18 HDAC2 METTL17 PSMC1 NUFIP2 GTF3C2 NOL7 LDHA GAR1
Column: MCO2-6-e70522-s001.docx-16-RPF2

Genes (29): MRPL22 FUBP1 CHTOP GLA WDR77 ALB DNAJC2 CANX DRG1 USP7 ZNHIT6 HMGA1 RBM19 PRKCSH MRPL2 UBA1 RPS19 DDX6 STMN1 PGD COX6B1 CCDC12 PRMT1 MRPL40 RBM3 ACAT1 HMGN1 CACYBP MRPS18B
Column: MCO2-6-e70522-s001.docx-17-TPM3

Genes (29): PSMC3 STAU2 SBF2 RPL37A MYO10 PSMA2 MRPS15 ZC3H15 PCMT1 LSM14B SDF2L1 PSIP1 TTC12 HMGB2 CEBPZ TARS1 DAP3 DDX41 LRRFIP2 MFAP1 RRP36 CPSF6 FREM2 PPP1R9B MRPS2 DNAJA2 DCD METAP2 RPL35
Column: MCO2-6-e70522-s001.docx-18-PRDX4

Genes (29): ACLY PRPS1 RPL27 MAPKAPK2 RABL3 ECHS1 EIF2S2 DPP10 LUC7L3 RPL26L1 U2AF1 MRPS35 NAT10 NSUN2 MTHFD1 CAPZB PEBP1 RPL38 NPM1 KCNK1 LSM12 PES1 PSMB3 MRPL54 ATP5MC2 MRPL20 RPL39 CNPPD1 NOP16
Column: MCO2-6-e70522-s001.docx-19-MRPL21

Genes (29): RPLP2 ARHGAP5 CDK13 PBRM1 RPS12 SETX STRAP PHF6 CLNS1A MRPS14 SRSF11 MPHOSPH6 NOD1 ITPR2 FAM32A MCM2 CHCHD4 ABCF1 SNRNP25 FSCN1 EIF3L POLR1E SLC22A5 ATOH7 PSMA4 MRPL51 TFB1M RAE1 DDX24
Column: MCO2-6-e70522-s001.docx-20-NOC3L

Genes (28): HACD3 KNOP1 CLPP PSMB1 NSMCE3 HNRNPF PPP1R7 ZDBF2 WDR55 TCEA1 UTP25 HNRNPU FHL1 PLCG1 DYNLRB2 RCC1 EIF6 ARHGDIG NSD1 JUN GRAMD1C ZRANB2 ARAP2 UBTF NIFK NOB1 MRPS7 ARF3
Column: MCO2-6-e70522-s001.docx-21-PDCD6

Genes (28): ADRM1 RCC2 CDK11B TIMM13 SF3A3 ZBBX H3-3A SH3GL1 ABCF1 MNDA AGBL3 IK TXNL4A FRG1 EIF1AX G3BP2 SARNP EIF3E IMPDH2 HMG20B SKIC8 PRDX5 DLAT WDR12 RPS29 PSMB2 UBXN1 GOLGA3
Column: MCO2-6-e70522-s001.docx-22-MRPL39

Genes (29): EIF3A SNRPF CALM1 BRD8 TAF1C SERPINB12 RNASEH2B PCBD1 RPS19BP1 DDX46 STRBP GRIPAP1 CSNK2B PSMA3 STOML2 ZNF280C RPP30 CEP290 PDE3B VPS72 RBM25 HSD17B4 ATP5F1D EIF3H ZNF771 GMFB CAAP1 PHPT1 TDRD3
Column: MCO2-6-e70522-s001.docx-23-MRPL19

Genes (28): MKI67 MRPL57 HNRNPM RTCB NUDT16L1 ETFB ARL6IP4 SRRT NAP1L4 AURKAIP1 VPS26A PLOD2 ZNF346 MRPS18A PCNP ZNF358 ATP6V1F LYRM4 NUP50 RTF1 CS PPP2R2B GTPBP1 TRAP1 CD2BP2 ALB NUDT21 PPP1R13B
Column: MCO2-6-e70522-s001.docx-24-UBE2I

Genes (29): MRPL13 KHSRP DFFA CSN1S1 BTF3L4 THYN1 ELOB DAZAP1 GON7 AGO2 DDOST DNAJC10 MRPS10 UCHL1 RPRD1B PSMD6 NUDC PAFAH1B2 MARCKSL1 CEP15 LGALS3BP NUMA1 MDH1 MAGEB2 CMSS1 CGGBP1 CDK1 AHSG MRPS31
Column: MCO2-6-e70522-s001.docx-25-SURF2

Genes (25): IRS4 MRPL49 HNRNPUL2 IFT80 KHDRBS3 DBNL EIF3B PDAP1 SET ELOC SPTBN1 PSMD4 TRMT10A MAP4 SRP68 MRPL11 PRSS3 UTP14A POLDIP2 MRPL55 SMC4 SPTAN1 SRFBP1 MSN MRPL23
Column: MCO2-6-e70522-s001.docx-26-EBF3

Paper: PMC12681960
